Source: Rummagene, which extracts columns of genes from supplementary tables. Genes are given as human symbols even where the study used another organism, and not in the table's order.

Genes (38): ASH1L ATAD2 ATAD2B BAZ1A BAZ1B BAZ2A BAZ2B BPTF BRD1 BRD2 BRD3 BRD4 BRD7 BRD8 BRD9 BRPF1 BRPF3 BRWD1 BRWD3 CECR2 CREBBP EP300 KAT2A KAT2B KMT2A PBRM1 PHIP SMARCA2 SMARCA4 SP110 SP140 TAF1 TAF1L TRIM24 TRIM28 TRIM33 TRIM66 ZMYND8
Column: epi-9-611.nxml--Gene_name
Caption: NanoString nCounter system to assess gene expression quantitatively.16 As shown in Figure 1A-C and **Table 1**  Table 1. Relative Expression of Bromodomain Proteins in glioblastoma (GBM) and control (CTR) samplesATAD2TRIM24BRD4BAZ1ATAF1TRIM28BRPF1TAF1LSP110BAZ1BBRD2BAZ2ACREBBPKAT2ATRIM66ATAD2BZMYND8BRD3SMARCA4BRD1BRD9BRD8PBRM1TRIM33MLLEP300ASH1LBRWD3SP140BRDT*BRPF3BAZ2BBPTFSMARCA2PHIPCECR2BRD7KAT2BZMY11BRWD1

Paper: PMC4121371
